Source: Rummagene, which extracts columns of genes from supplementary tables. Genes are given as human symbols even where the study used another organism, and not in the table's order.

Genes (1132): RCN1, FUS, RBBP7, UBE2V1, SH3BGRL3, RILPL1, PKIG, LMNA, SOWAHB, SREBF1, SERPINH1, HNRNPD, ARPC5L, FARSA, FHL3, CRMP1, MICALL1, DPYSL3, UBE2V2, YWHAG, MEA1, SOD1, GGH, KRABD3, SUB1, H4C1, CALD1, PGK1, CLTB, LARP1, BAG3, NUCLEOLIN, LSM3, PFDN2, MAP1B, GSS, CHCHD3, RPS21, PNN, HNRNPM, MAGED2, AARS1, DDX51, SCRN1, PCBP1, COL1A1, FNBP1L, CLIC4, TPP2, RABEP1, PSMC5, RAB34, WARS1, EIF4B, RPS3, EPDR1, XRCC6, GCSH, NPM1, ATP6V1A, ZNF428, FH, TXN, CHMP3, RPS17, PURA, EIF1B, KIR2DS5, PGAM1, SF3B2, KPNA6, LIMD2, HADHA, RPS16, LDHB, SPCS2, IPO5, HNRNPK, SEPTIN9, TUBB2A, MRPL11, COL11A1, NSFL1C, EFHD1, SPTAN1, CDH2, RPL7A, SF1, RUVBL1, ERP29, CENPV, TWF1, SLTM, EEF1A2, PSMD9, TUBB8, HNRNPL, PDAP1, SAMD9L, NUDT5, EWSR1, CSDE1, RPL35A, VCL, SRP14, PRAF2, POLDIP3, NUP93, RPS25, PSMB4, MT1E, LAP3, G3BP1, MVP, COL5A2, SNCA, JPT1, ACTN1, HDLBP, CTSL, RPL29, SRSF3, NEFM, RANBP3, FILIP1L, UCHL1, DDX3X, CD99L2, ABLIM1, COPS9, SCP2, HNRNPC, VTA1, H1-0, RPL10, ACTR2, SNRPD3, HNRNPF, EIF4G1, KHSRP, RPS4X, GLO1, ATP5F1A, PPP1R14B, CSRP1, HSD17B10, HAGH, NIBAN2, KRT7, ANXA1, ARPC1B, SLC25A6, ATP5PO, PPA1, IGF2BP1, TALDO1, ATP5PD, SHROOM3, KIF5B, RIC1, HNRNPU, CLIP1, DDX19B, CTTN, PLP2, DDX17, AFDN, DCD, PRKCB, SEC16A, EEF1E1, LSM1, SDF2, SCFD1, GANC, CDC42EP1, CMC1, HINT1, FKBP3, SNX6, HDGF, CCDC50, ALDOA, TRO, ENAH, RAET1G, BLVRB, ATG3, APRT, TFAM, PSMA2, UBAP2L, PDHA1, TOLLIP, TNS3, ADD1, EIF2A, TWF2, RALY, PEBP1, DDAH2, EIF4G2, SAFB, ADD3, EXOSC3, FAM114A1, LGALS3, RFTN1, SF3B1, UQCRC1, MRPL12, STRN3, CAPZA1, PRPH, CHD4, PTBP1, RPLP2, TXLNG, LPP, ETFB, PPP1R12A, BZW1, CCT8, SIAE, PRDX6, PDLIM5, YBX3, AP3B2, GBP1, SVIL, PHB2, NDUFS6, DYNLRB1, DPYSL4, SORD, TIMCC, SAFB2, H2AC14, MATR3, S100A16, HYOU1, RCN2, NUP188, RPS10, EEF1D, MYH10, USP5, ITGA3, H3C1, RRM2B, SNRPE, TLN1, RPL5, S100A13, CCT5, PRKCSH, SUPT16H, RPL26L1, RAN, PYM1, TUBB2B, ITGA7, NAP1L4, HSP90AA1, PDLIM3, EEF1A1, CLTA, PPP1R11, LRRC59, EEF2, GANAB, PHF5A, NQO1, RBM8A, UBXN1, CFL1, PPP1CB, LIMCH1, STX4, LRP1, SYNM, NEDD8, PSMA7, COA3, HNRNPA1, HSPH1, AKR7A2, DES, CSTF2, ACAP1, TFRC, CCDC137, ACP2, PRDM2, ECH1, RAB1A, RPL11, ACTB, CDV3, MDH1, TPM3, EIF3B, YWHAZ, CSRP2, STRAP, S100A10, ECHS1, MACROH2A1, DDX39B, H2BC14, PIN1, ARPC4, EHD1, PLBD2, RPL30, VDAC1, PSME1, TFG, BRK1, AARSD1, LUC7L2, FUBP3, MYL9, EEA1, NENF, SARNP, EDF1, PDIA6, TPM4, RRS1, TMSB15B, RPL36AL, DTD1, FLNB, MCM4, KTN1, SH3GLB1, PPM1G, PLD1, ATP6V1D, ACOT13, CORO1C, MT1X, HMGB3, VAMP3, PFDN6, TMOD3, CAPZB, IDH1, CHMP5, LGALS1, UFD1, SLITRK3, IGFBP5, QTRT1, TAGLN3, DCLK1, PSMA6, LSM8, CNN1, PEA15, CBX1, TIMM9, EIF4A1, TXNRD1, CHMP2B, SEC61B, H2AC21, MAN2B1, HSPA5, CTNND1, SST, PADI6, PSMD6, MYDGF, DNAJB1, SNX12, PFDN1, ARPC3, NACAD, TMSB10, HSPD1, ITGB1, AHNAK2, PDIA3, ZFTRAF1, TPPP, SNRPG, PHLDB1, UQCRHL, HSBP1, SRA1, PRKDC, RPL15, H2BC12, RPS28, ACTG1, CSTB, DENR, ACAT2, DYNC1LI2, GPX1, MDH2, MSN, DYNC1H1, RPL19, EIF4H, PAFAH1B3, CHMP2A, RPL28, ALB, GAP43, SND1, PDCD5, CNPY2, CSE1L, PPFIA1, S100A7A, CAPZA3, TMSB4X, RPS24, LIN7C, KRT18, NELFA, DBI, DBN1, SFPQ, GPS1, BPHL, SRSF6, PLEC, MYLK, SERBP1, PABPC1, USP9X, ITGAV, NDUFA2, LSM12, ENY2, MAP2, CLTC, RPL31, GOLGA5, NDUFS4, ATP6V1G1, DNAJB11, SEC61G, CFL2, NHERF1, RPS2, MAPK1, RDX, GALNT2, TPD52L2, ELOB, PSMB7, RPL18A, DTYMK, TPP1, SHTN1, HSP90B1, PDLIM2, ANXA2, AHCYL1, NSDHL, RPL35, PPP1R18, HNRNPA0, UPF1, ARPC5, IQGAP1, DDX19A, PCMT1, ALYREF, NEDD1, STATH, UBE3C, NDUFS8, VDAC2, AIMP1, CRABP1, PSIP1, KGD4, MTDH, SLC25A5, CIRBP, IGFBP7, CCDC6, NASP, ZNF512, APEX1, H1-4, NACA, CMPK1, GNB1, CDC37, ACTG2, RABIF, TAX1BP3, RPL38, HYPK, CTSD, CPPED1, MCAM, HK1, HNRNPAB, ARPC2, SLC25A11, ILF3, PRPF31, THOC1, HDGFL2, GNG12, HSPA4, CHMP4B, NONO, GTF2F2, VARS1, FKBP10, PDIA4, PSMA5, ANP32A, RANGAP1, CAND1, DAP, PAK2, RRBP1, USP14, GAA, STX7, SEC22B, FABP5, CNN3, ACTN4, RPL14, RAD23B, COX6B1, H2AC18, LMCD1, SNRPD2, RPL22, YARS1, MCRIP1, IL33R, MTHFD1, RPS13, TPR, HOOK3, ANXA6, HNRNPA2B1, PFKL, RTN3, HNRNPA3, ACTR1A, PTMS, TUBB3, GNS, ACTC1, ST13, HADHB, BAX, GMFB, MTPN, LRRC47, ASH2L, SCOC, CAVIN1, KPNA3, PAICS, NAA10, LAMTOR1, EEF1G, NME2, TXNDC17, SCD, RPL3, LRRFIP1, PPIB, NUCKS1, RPL17, DYNC1I2, SORBS1, BBLN, TCEAL3, SH3GL1, SYNCRIP, TAB2, STMN1, RPS11, PTBP2, H3C15, LDHA, RPS3A, CNP, S100A11, FIS1, ERH, YBX1, ALDH9A1, PA2G4, BORCS7, TUFM, NEFL, RAD23A, RPL8, COPB1, PCBP2, CD44, NAA35, ABCF1, EPB41L2, BLOC1S1, POLR2M, COX5A, LMNB1, TJP1, SH3BGRL, NPM3, LZTFL1, SRSF10, PFDN4, SDF4, RPS29, SF3B5, RPS19, CRYAB, DDAH1, SPARC, STMN2, ATP5F1D, RPN1, PICALM, DPYSL2, CKB, DNASE2, RPSA, FLOT1, SORBS2, RPL9, EIF5A, CDKN2A, REEP2, FABP7, PDCD6IP, LMNB2, UGP2, DTNA, DCX, UBE2L3, HIGD1A, SPAG9, CAPS, HLA-A, GRIN2A, EI24, KRT9, RBX1, AHCY, PBXIP1, H2AZ2, H1-5, DNAJC8, TUBA1B, TCEA1, SLIRP, EPB41L1, NUDT21, SSB, AAMDC, ALPK2, PRKAR2A, YWHAE, ACO2, ARFGAP2, UBA1, STIM1, GNG2, OR2L13, XRCC5, NUCB1, ADAR, SPTBN1, KRT1, EEFSEC, RPS15, SLC3A2, ARFIP1, KHDRBS1, FASN, HSP90AB1, PSMB6, SEC24B, HNRNPH3, FKBP4, EPRS1, SNX3, RBP1, GPI, FLII, RNH1, ANXA3, DDX18, SET, NAPG, CROCC, FBLIM1, RAB11FIP2, KPNA4, CBX5, RPL21, MAPRE1, CTNNA1, ABRACL, C1orf198, INA, DLST, RAP1A, DPYSL5, ELAVL1, ANXA5, FAU, PSMD11, PHPT1, GAPDH, COPS3, BCAP31, RAI14, ENO2, AKT1S1, CTNNB1, RPL23, SSRP1, PTPN11, SRRM2, SNRPD1, CBX3, SEPTIN11, SCAMP3, PRICKLE1, G6PD, SNRPF, FHL2, ESYT1, LUZP1, USO1, BABAM1, P4HB, PTMA, HNRNPR, GSTO1, IMMT, MYH9, MRC2, RPL37A, TCEA3, HNRNPH1, COX6A1, MBNL2, BTF3, EZR, PSAT1, PKN2, SLC25A4, PRDX1, HSPA1L, PALM2AKAP2, MT2A, LEMD2, RPL10A, ADAMTS16, SEC31A, VASP, TPI1, SEC13, CCDC42, PALM, PDHB, EIF4A3, PRPF19, AQP8, RPS5, DPY30, SPAG7, HEXB, PODXL, COTL1, H2AC7, PSMA3, RPS7, CLIC1, AK2, YWHAH, RPL7, RPLP1, SLC25A12, DCTN2, HP1BP3, HSPE1, COL5A1, MXRA7, ARHGDIA, GSN, RPL23A, GSTP1, CCT3, SEPTIN7, CAPZA2, CCT4, S100B, H2BC21, PLIN3, GDI1, PPP2R5E, PDLIM4, HMGA2, EFHD2, UBA52, MAP7D1, WDR1, TPM1, CEP89, VBP1, PLCL2, NUDCD2, SON, CAMK2D, EIF4EBP1, XTBD1, PARP1, TCP1, PRDX2, FUBP1, GLRX, GTF2A1, HSPB1, TRMT112, MAPK1IP1L, PSMC4, ATP5ME, ZC4H2, SNAPIN, KARS1, SF3A3, TPBG, PCYT1A, RPS20, CNN2, RPS12, RBM3, APOL2, TXNDC12, RPS18, CHMP1A, RBM4, PXN, MIA3, SLC7A5, DNAH7, IFNW1, MAP1A, H1-2, TAGLN, PDLIM7, TRIP6, UBE2N, CD2AP, MYL1, PIN4, RUVBL2, SNAP29, RPS8, ATP6V1F, SUN1, SFXN3, TIMM10, TPPP3, PSMD4, ADRM1, ATP6V1B2, HMGB1, ATIC, STIP1, GREM2, FLNA, BTF3L4, SF3A1, RPL24, H3-3A, RPL34, ATP6V1E1, EIF5, PSMG1, ATXN2L, UBN2, TOM1L2, SYNPO, AHNAK, CTNND2, RBMX, CDC42BPB, ATOX1, GDI2, GFAP, H2BC13, SMARCD3, SSBP1, MYL12A, HMOX2, YWHAB, HSPA12A, CSTF1, PALLD, CCDC124, LASP1, TKT, DHX9, EMD, MYH11, COX5B, EML1, XPNPEP1, HNRNPDL, BOLA2, SRSF9, ZNF207, NAP1L1, TRIM16, FHL1, ARL3, PFKP, PRDX5, CANX, NIPSNAP1, TRIM28, KLC2, AAK1, CNDP2, EIF2AK2, CACYBP, EIF3A, THUMPD1, PPP1R2B, CCT2, COA4, RANBP1, KIAA1210, HSPA6, OPTN, AKAP12, TMEM263, ATP5F1B, ACAT1, VIM, STAU1, TUBA1A, SYNC, GON7, UBQLN2, CRIP2, ACTR3, FKBP1A, PAWR, PARK7, CALU, LSM5, NDUFS7, BAG2, HINT2, DSTN, PABPN1, ALDH4A1, FLNC, ZNF326, PTK7, CHMP4A, PPIA, CKAP4, CNBP, PPP1R12C, NOLC1, EPS15L1, P4HA1, PFDN5, NUMA1, TES, RPL12, NEXN, NES, H2BC26, DCTN5, RPL6, CNOT12, RPL13, PHGDH, EIF2S1, PRKCA, SUMO4, UQCRC2, ATP5IF1, RTN4, EPB41L3, PKM, EEF1B2, PGM3, FAF2, REPS1, PGLS, HLA-E, BACC1, PDLIM1, FAHD2A, ACTA2, CD99, ACAA2, FRAS1, RPS27L, ABI2, H1-10, SART3, VAT1, MIF, ACTBL2, GTPBP4, ZYX, RPS27A, RPL4, ASTE1, H2AC6, ADPRHL1, RELA, HSPA9, CNPY4, SPC24, KPNA2, CORO1B, CRK, CALB2, PSMC3, DLGAP4, RNPS1, SPART, TUBA1C, ETF1, PSMA1, BASP1, DKK3, PFN2, TGFB1I1, RBM14, ERCC6L2, GLIPR2, HSPA8, CHTOP, TBCB, MACF1, RPS14, PHB1, TUBB4B, YWHAQ, SRPRB, GLRX3, MYL6, RPS23, TAGLN2, PGD, AK1, CAP1, QKI, PFN1, EIF1, TUBB, TUBB6, AP3S1, CALR, MAP4K4, ABI1, RPS6, GRSF1, VCP, S100A6, TPT1, EIF1AX, DDX21, NOP10, ENO1, TOMM6, CARHSP1, SRP9, SGTA, CCT6A, SH3PXD2B, MARCKS, HSPA1B, TPM2, TBCA, MARCKSL1, UBQLN1, MT1F, C5orf24, SCAMP1, CETN2, VPS37B, CAPNS1, CAPRIN1, ZNRD2, KPNB1, ENSA, LIMA1, THRAP3, YAP1, LAMB1, TOR1AIP1, NDUFB1, FBL, DBNL, ITSN1, NUDC, DAZAP1, ME1, RNASET2, ANK2, EIF3G, SRSF2, SPTA1, TUBB4A, GLUD1, HARS1, TUBGCP5, CHMP1B, MSI1, ATP5PF, MAP4
Column: supp_gr.275939.121_Supplemental_Tables.xlsx-S2_Mass_spec-gene_name
Caption: Supplemental Material

Genes (504): PTGES, BEND3, APRT, WDFY2, SQLE, PROB1, TVP23B, HAP1, COTL1, KCNH1, CDR2, SOX3, GALNT2, INPPL1, CYFIP2, SULT1A1, TMEM145, ITIH5, STMN4, GLB1, PYGL, UBE2A, SLCO1C1, SLC38A3, BICC1, DNMT1, NGEF, CHGB, MIDN, MAP6, SLC39A13, TMEM80, IDH1, KANK4, GGT5, CADM1, TENT5C, TMEM185B, HACD3, CDSN, SMPD1, LGI1, ALCAM, TPD52L1, BET1, CTBS, VEGFA, GPR146, PTPRZ1, EFNB3, RAPGEF5, OLFM3, CAMK1G, NMNAT2, RND2, OAT, SCRG1, HEXA, KDELR1, PGD, PLCE1, TNR, DYNC1I1, MAFF, CEBPB, DNAJB9, PLIN5, NDUFAF5, PVALB, GBE1, MAP10, DSCAML1, ZEB2, CD9, CLCN4, FXYD7, LAMA2, PSAT1, CALCOCO1, FAXC, HAPLN1, ME3, UBQLN2, RASGEF1A, KIF21B, DDX10, SEMA6C, TPRA1, ITGB5, SLC30A10, RNF170, C1orf198, GPC5, TPST2, PNMA2, TRIB2, ABCD1, TPPP, ACSL6, SALL2, IER3, ANXA7, ITPR1, NOVA2, ISOC2, CDKN1C, CDO1, CCL28, VAT1L, FYN, HSD17B4, FAM43A, PCK2, CMTM3, ATP1B2, SYK, DYNLT3, MAGT1, RNF215, NOTCH4, LHPP, POU2F1, COPZ2, EOGT, GRN, CACNB3, KIF5C, B4GALT7, TPI1, ZC3H12C, HES5, TAGLN, RHOBTB2, NSDHL, TNFRSF21, ERLEC1, NAV2, EVA1C, SEZ6L, PSIP1, ANKRD37, P3H3, NUAK1, TRIM47, TMED9, KLC1, ADAMTS6, EPM2AIP1, ASS1, S1PR1, VGF, ALDOA, DACH2, BEAN1, G0S2, GAS6, HEPH, DIS3L2, UCHL3, STK4, P4HA2, RBCK1, MORF4L2, PRR16, CSRP1, RAP2A, GNE, ELAVL3, KCTD11, DNAJC30, MNT, TMEM144, CCDC97, EEF1E1, ESM1, RGS17, SH3YL1, AKAP12, ACAT2, PLA2G4A, TBC1D16, MCEE, MGAT5B, USP42, PIK3R3, NECAB2, MTPN, ERMAP, PDE3B, MYORG, BCL10, PDE1B, ARF4, CSE1L, FAM131B, TNRC6C, GNG4, CTSS, PPP1R18, AASS, MEX3C, GDI1, PANK1, PTER, SEMA4D, TCP11L2, ADAMTS4, CNTFR, IL15RA, DUSP5, SIL1, MED8, SSR3, UBE2L6, ST8SIA5, LOXL3, CACNG4, ATCAY, DNAJB1, FMO5, ITGA2B, ELP3, RSF1, EPN2, RAB27B, P4HA1, ID3, PMP22, NPR2, MTCL2, LAMP2, GPR108, TTYH2, TGFBI, SCO2, DAAM2, POLM, DNMT3A, PPIC, PNPLA2, ATP6V0E1, XRCC1, FOS, HIVEP3, KIF26A, KCTD3, EPS8L2, ZIC3, JTB, CCDC80, NUDT3, IKZF1, PPM1L, ADAMTS16, BCL3, ZFP30, MAP7, ARRB2, PGAM1, KAZN, NETO2, YIPF2, SLC10A3, SERP1, CD24, RUBCN, RASSF8, CD74, PPP2R1B, UBE2H, BFAR, OLFML2B, SLC39A14, RGMA, TSPO, SHC3, DTX4, PPARA, LRRC8D, CELF5, SLC9A7, MANBA, PPP2R2B, DGKD, PHLDB2, CNTN2, B3GAT1, CDH22, FBXL4, PGAP1, MGAT3, ALDH18A1, CD151, NRXN2, NACAD, ACTB, AIFM3, BRINP2, CBL, SPP1, PTPRS, CMIP, SPARCL1, SLC7A4, PATJ, RPRM, NFASC, DNAJA1, HDGF, LRRC75B, NPHP4, ANXA3, TNXB, PGLS, CABP1, PARD6B, MID2, NUDT13, INHA, FBXO25, SHISA6, PHGDH, EPB41L4A, MTMR4, CABIN1, CTSO, COL4A2, HLCS, ALDH5A1, TMEM97, GDPD2, TUBA4A, HSPD1, MCTS1, NOG, TENM3, KDM4C, FOXN3, IDI1, DERL2, FSTL3, HERPUD1, TBC1D8B, SEC24D, CAT, ABR, SPPL2A, SDC2, PCID2, BIN1, PCDH15, HAUS1, ADAMTSL2, TMEM165, SLC12A7, MESD, NUP93, FAM171B, SLC14A1, DSCAM, HSDL2, IRX3, NR3C2, MOB3B, ANO6, CAPN5, FICD, HIP1, EPHB1, ABHD14B, FAM222A, USP24, NLRX1, CCDC8, PDIA3, HSPA5, MYEF2, LMX1B, CUX2, MAP3K8, PEX3, GABRA4, RDM1, GRM3, GAS1, ADAM11, ABHD15, ITPRIPL1, MYT1, AGAP1, PLCB2, MYH9, JPH4, DESI2, SLC6A1, MVD, UBXN6, HSPB1, PPA1, PADI2, STC2, KIF1B, PAFAH2, BSG, LAMC1, GNG3, ZDHHC12, TUBB3, PATZ1, GAP43, RPS6KC1, PACSIN3, PPIA, SPEN, IFIT1, ENTREP1, MYOM3, MAPK8IP1, SLC25A20, MTUS1, CTSC, PCBP3, PITPNM1, SPAG1, CPNE4, GRK2, MSN, LMTK1, CH25H, NUPR1, NFE2L1, EMID1, CRYBB1, PHLDB1, FADS1, VKORC1, GJA1, RCCD1, LANCL3, SLITRK5, DYSF, GNAO1, RPAIN, ACSBG1, FUT9, STX5, CCN5, C1QBP, NUP107, APMAP, COL11A1, GRIK3, EEF1AKMT4, CALR, UBE2E2, DPF3, CERCAM, SERPINE1, CSRP2, SOX11, PPP1CC, SHISAL1, DYNC2H1, RAD54L2, ARVCF, RIDA, GCH1, VPS25, LLGL1, TSPAN33, PGM1, YWHAE, CXCL14, MICALL1, TMEM132C, GDPD1, PQBP1, ELMO2, OLFM2, WDR46, MED15, TACC2, CHST10, TMEM51, MICOS13, LPCAT1, SREBF1, PAMR1, SPRED3, NECTIN1, PLXND1, CCT2, KLHDC8A, PGK1, S100A16, MVB12A, PLPP3, RECK, KATNAL1, PROCA1, PDGFC, POLD4, MMP15, TMX1
Column: supp_gr.275939.121_Supplemental_Tables.xlsx-S5_ALS_protective_overlap-Unnamed_0
Caption: Supplemental Material

Genes (505): PEX3, CACNG4, AKAP12, MYORG, PCBP3, CHGB, PARD6B, SYK, NFASC, DGKD, ME3, CALR, TSPO, CSE1L, DIS3L2, NUDT3, TMX1, NRXN2, MAPK8IP1, UBE2L6, TPST2, ELMO2, RGMA, DESI2, POLM, TPD52L1, IDI1, COPZ2, SERP1, VKORC1, PROB1, TMED9, INHA, PGLS, ZIC3, CEBPB, C1QBP, EOGT, MANBA, UBQLN2, ADAM11, PRR16, ATP1B2, JPH4, RNF170, RSF1, PGM1, MAP6, PLCE1, GRIK3, UBE2E2, RASSF8, LOXL3, PVALB, CAMK1G, SMPD1, USP42, GPR146, TMEM132C, MYEF2, EFNB3, HIVEP3, DAAM2, TRIM47, MAP3K8, NACAD, CERCAM, UBE2A, PANK1, FXYD7, LANCL3, BICC1, NOG, NOTCH4, CTSS, NUAK1, YIPF2, NETO2, PLCB2, IDH1, CBL, NDUFAF5, SLC25A20, PLA2G4A, KAZN, LAMP2, DNMT3A, GNG4, RAPGEF5, PCK2, BCL10, KCTD3, NSDHL, IL15RA, BSG, ANXA7, MTUS1, CMIP, SLC7A4, HAPLN1, DNAJB9, ITGB5, PNPLA2, GAP43, SPEN, TENM3, DNAJA1, CD9, SLC14A1, GABRA4, UBXN6, MAP10, B4GALT7, PCID2, GDI1, MOB3B, TMEM97, KIF1B, LLGL1, SLC39A13, HEPH, CELF5, PDE3B, MICALL1, GRM3, PHGDH, NUPR1, RBCK1, EEF1E1, NR3C2, TRIB2, HLCS, NUP107, GPC5, SSR3, ERLEC1, P4HA1, GAS1, CXCL14, DYNLT3, SHC3, SPARCL1, PATZ1, KCTD11, MTPN, CAT, RCCD1, ALDH5A1, SLC38A3, VGF, COTL1, HACD3, PPP2R1B, SLITRK5, NGEF, TMEM80, CADM1, GNG3, PAFAH2, NPR2, KIF21B, PGK1, PLPP3, PHLDB2, GLB1, CDKN1C, COL11A1, ITPR1, LAMC1, CCDC80, GDPD1, PPP1CC, PGD, PLXND1, ARRB2, GNAO1, SREBF1, FOS, MYH9, PPP1R18, MED8, TUBB3, TTYH2, C1orf198, DNAJB1, TAGLN, CCN5, MSN, TMEM145, HSDL2, ABHD14B, ERMAP, POLD4, PTPRZ1, EPN2, ST8SIA5, ADAMTS4, MED15, SQLE, ABR, SLC9A7, OLFM3, PATJ, NPHP4, TNRC6C, PPP2R2B, PPARA, LMTK1, CTSO, ADAMTS16, SOX11, PLIN5, DDX10, KATNAL1, ABCD1, XRCC1, STK4, VEGFA, HSD17B4, TUBA4A, TMEM185B, HDGF, TMEM51, ISOC2, PIK3R3, MAGT1, GNE, BCL3, PDE1B, DSCAM, PDIA3, CD151, TMEM165, STX5, ANO6, FAM43A, PAMR1, DYNC1I1, INPPL1, SERPINE1, PGAM1, STC2, LOC102724560, NOVA2, HEXA, YWHAE, MGAT5B, ITIH5, CAPN5, SALL2, PACSIN3, EMID1, CDSN, RAB27B, MIDN, GPR108, BFAR, IRX3, SCRG1, ARF4, RASGEF1A, FICD, MID2, PTPRS, MCTS1, CCDC97, HSPD1, FAM131B, ELAVL3, COL4A2, PPM1L, ESM1, FAM171B, ANXA3, ID3, KCNH1, GBE1, CABIN1, OLFM2, SHISAL1, TACC2, ENTREP1, CALCOCO1, PTER, BEAN1, EPS8L2, UBE2H, MEX3C, CRYBB1, TENT5C, USP24, RUBCN, DUSP5, PYGL, FSTL3, TPI1, ABHD15, ASS1, SEC24D, RAP2A, GAS6, PDGFC, VPS25, NMNAT2, ALDH18A1, HERPUD1, NECAB2, TCP11L2, PQBP1, SULT1A1, SEMA4D, CCL28, OLFML2B, SEMA6C, RAD54L2, RDM1, GRN, DACH2, TPPP, RECK, CDR2, TGFBI, UCHL3, LRRC8D, LRRC75B, CCDC8, S100A16, LPCAT1, CSRP1, ACTB, PCDH15, SCO2, CNTFR, ALDOA, HAUS1, HAP1, PITPNM1, WDFY2, ATP6V0E1, BET1, PROCA1, FAXC, HES5, RND2, MAP7, DYNC2H1, CSRP2, MNT, NLRX1, EPHB1, FADS1, ACSBG1, JTB, CH25H, BRINP2, LAMA2, G0S2, HSPA5, BEND3, RPRM, GDPD2, NUP93, KANK4, SLC39A14, MVD, POU2F1, APRT, MYT1, ATCAY, HSPB1, FBXO25, KDELR1, ITGA2B, RPS6KC1, TBC1D8B, CMTM3, RGS17, PNMA2, CLCN4, TPRA1, FYN, IER3, CNTN2, ARVCF, PPA1, SDC2, DNAJC30, CD24, PPIC, GCH1, STMN4, AASS, S1PR1, NECTIN1, LHPP, SPAG1, TSPAN33, MESD, TNFRSF21, IKZF1, EPB41L4A, MTMR4, DYSF, PSAT1, PSIP1, EVA1C, FMO5, NFE2L1, B3GAT1, RPAIN, ZC3H12C, SPRED3, SLC12A7, SPP1, ITPRIPL1, WDR46, LMX1B, MORF4L2, NUDT13, SHISA6, CYFIP2, BIN1, KLHDC8A, FAM222A, CCT2, PTGES, CPNE4, GALNT2, KIF5C, RNF215, OAT, FOXN3, AIFM3, PPIA, KLC1, CTSC, ZDHHC12, PGAP1, CDH22, FBXL4, TMEM144, MAFF, DTX4, CUX2, PMP22, KDM4C, MYOM3, EEF1AKMT4, NAV2, SPPL2A, APMAP, SOX3, MGAT3, SLC30A10, DPF3, P4HA2, ADAMTS6, GGT5, ACSL6, GJA1, P3H3, PADI2, MVB12A, TNR, AGAP1, GRK2, SLC6A1, ZEB2, SIL1, CTBS, SEZ6L, TVP23B, RHOBTB2, CDO1, CACNB3, TNXB, EPM2AIP1, TBC1D16, CHST10, DNMT1, LGI1, PHLDB1, DSCAML1, CD74, VAT1L, ACAT2, MMP15, ALCAM, IFIT1, DERL2, SH3YL1, SLCO1C1, MCEE, ZFP30, MTCL2, ELP3, HIP1, ANKRD37, RIDA, FUT9, KIF26A, SLC10A3, CABP1, MICOS13, ADAMTSL2
Column: supp_gr.275939.121_Supplemental_Tables.xlsx-S5_ALS_protective_overlap-Unnamed_1
Caption: Supplemental Material

Genes (211): LMTK1, ACAP2, DBI, MRC2, OPALIN, TTYH1, ISG15, GNG11, ECEL1, SYNJ2, PLIN2, CD33, ID3, IL1RAP, B2M, HNRNPA0, MAP4K4, UCP2, WFS1, SLC24A2, ATP6V0C, GID4, JCAD, INO80D, EPHX1, MGLL, TECPR1, PCBP4, GFAP, FMOD, SOX10, SPTBN1, PRSS35, KIF1B, CTSD, KCNE5, DENND5A, LRRC8B, TMEM86A, STAT1, GPT, SHISA8, GPNMB, FXYD1, GJC3, RBM5, PLD1, TMEM178B, MOBP, ITPKB, LGALS1, MAG, SERPING1, GRK3, RSAD2, GPX1, RBP1, MAST4, GPX3, MAL, FAM220A, OSMR, ARHGAP33, DIO2, HEXA, MLXIP, TMEM132B, MAP6D1, COL3A1, FCGR2B, IRGM, PEX5L, TSPAN2, ADAMTS4, SYNM, SLC32A1, LGALS3BP, C1QA, GAS7, ERMN, PRKCD, GRM3, IGFBP4, TYROBP, TAP2, CTSH, PLOD2, CDC42EP4, SLC25A5, GPM6B, CXCL16, HIPK2, KIF21B, THRSP, FHL1, C1QC, PLEKHG1, APC, MAP7, KLF13, DDIT4L, EFHD1, DHRS1, CTSS, IFI27, JPH1, FZD9, HIVEP1, TMEM176B, CSF3R, ARHGAP39, SEC14L5, KCTD3, GPR26, PLSCR2, MDK, TTLL7, TMEM176A, RALGPS1, EPB41L2, ADGRE1, GABBR1, TET3, CAPNS1, PRICKLE1, DYNC1H1, PTPRD, TPPP, TNFRSF1A, ANK3, IFIT3, MAST3, PLP1, SECISBP2L, GPSM1, ATP10B, C1QB, DLG1, WNT4, SYTL2, ASPG, GPAM, ENDOG, KCTD12, ATP1A1, ZBTB16, DENND11, PODXL2, PHLPP2, VAT1, HMOX1, LAG3, TMEM125, SEMA4D, MPEG1, KCNQ3, TRIM9, ACVR1C, LRP4, NWD1, ANGPT1, ODC1, MYRF, CDK19, CHCHD10, MAPT, TSC1, C3AR1, ADGRL2, PCP4L1, TFRC, CYBA, SSH2, NSD2, LUZP2, TNR, GRN, POGK, TRNP1, TREM2, KCNIP3, MOG, DCN, AFAP1L1, DCBLD2, LOXL1, PPP1R16B, TRIM25, TXNRD1, GBP6, NFASC, DST, WNT7B, USP18, RASAL1, PGAM1, KNDC1, BGN, TNC, PRICKLE2, COL11A2, IFIT1, PLCE1, PLXND1, FBLN1, ARHGAP23, NAPRT, EPHB3, AQP4, CTSZ, CTSB
Column: supp_gr.275939.121_Supplemental_Tables.xlsx-S6_TDP43_Mem_SOD1_overlap-Unnamed_0
Caption: Supplemental Material

Genes (123): PGK1, PHACTR3, OSTF1, CTSZ, TSPO, TTYH1, MYLK, LMTK1, SLC30A10, SFRP4, TNFAIP2, GBP3, SREBF2, NINJ1, CPLX2, CARD10, RHOU, SCN1A, PRSS23, AGTPBP1, PLP2, RSPH10B, RALGPS1, SRGAP3, BIN1, TPPP, CLCN4, CYB561A3, GRN, SLAIN1, PPM1L, KCNQ3, PPIC, SMG7, CTSD, KCTD3, PLEKHH1, XRCC1, PREX1, RABAC1, FCGRT, B3GAT1, NUDT3, PTPN11, CYFIP2, DAGLA, SLC25A20, HID1, CAST, ZC3H12A, BCL3, NNMT, SIDT1, PHC1, PCDH9, ME3, SERPINA9, CUX2, DRP2, CACNG3, NR4A3, COL3A1, FSTL4, ASS1, EPHB1, RAB11FIP3, SLC3A2, LRRC4, APLP1, MRTFB, TPD52L1, CXCL16, SRD5A1, BRINP1, CSMD1, FRRS1L, COBL, RAB6B, NOL4, PROB1, RIMS4, SHANK2, RNF144A, LIN7A, KSR2, KBTBD11, CTDSPL, GABBR2, LDHA, STMN1, ADAMTS4, AKAP6, GRM3, SELENOM, MRC2, RHPN2, DAAM1, CTNNA2, GRK2, TMEM97, TOR4A, HEXA, BSN, KIF1B, PPP1R14C, FAXC, TGFB1, IP6K3, GABRA4, TNR, EPHX1, GARNL3, CLASP2, NRXN1, PITPNM1, GPR153, GJB2, TTYH2, SLITRK1, ABCA1, STMN4, FKBP14, YWHAQ
Column: supp_gr.275939.121_Supplemental_Tables.xlsx-S7_mouse_and_human_ALS_overlap-Unnamed_0
Caption: Supplemental Material

Paper: PMC8744676 (part 1 of 2)
